Gene lists read by software from the paper's tables and supplementary files (Rummagene). Names were converted to human gene symbols, whatever the organism studied; row order is not kept.

Genes (25): CD276 STAT5A IFIT2 CXCL3 HMGB2 CXCL11 CD160 ACTB IFIT1 TNF IL10 TOP1 CXCL10 GAPDH TGFB1 IL12A STING1 CXCL2 IL6 IFIT3 CD226 STAT3 HMGB1 CD274 CXCL9
Column: Table4.xls-Sheet1-Table_S4_Primers_sequences_list

Paper: PMC11327024
